Gene lists read by software from the paper's tables and supplementary files (Rummagene). Names were converted to human gene symbols, whatever the organism studied; row order is not kept.

Genes (54): BCR TUBG2 SNX21 WHR1 GCC2 DNASE1L1 AP2A1 RETNLB MCM3AP RPL10 DXO NPR2 STAU1 AK3 OPHN1 RAB3B TRMT5 MT-ND2 ATP2A1 MLX SLC2A14 MRPS18C PKMYT1 RNF39 AFAP1 NECTIN4 TRO MAPKAPK5 PHYHIPL PPT2 WFDC13 AUP1 LOXL3 ING2 HTRA2 UCN SLC13A1 POFUT1 NOX5 HARS1 KLRD1 RGSL1 CYP21A2 AGPAT1 PPP1R11 ACOT8 TRIM54 HSD17B1 ANAPC1 WFDC10B MATN3 TP53AIP1 WDR55 TK2
Column: 1471-2105-7-18-S4.xls-hNATs_networks-sense_gene_symbol
Caption: Additional File 4Table3_hNATs with potential to form networks  Click here for file

Genes (63): ZNF333 MRPS18C AK3 PPIL2 WDR55 ZNF80 GBP5 EPN2 SLC35E3 PKMYT1 AUP1 RNF39 KLRD1 KIAA1210 MCM3AP BCR PTK6 NDUFAF7 DNASE1L1 GCC2 KIF11 WFDC10B CREB1 CYP51A1 SNN TNXB PPP1R11 SNX21 CD68 AGPAT1 MT-ND1 PPT2 ZNF160 AFAP1 STAU1 ZSCAN12 WHR1 HPS5 E2F2 PSMC3IP TPCN2 TMPRSS3 DXO CCL5 SNAPC1 SPAG8 ORC6 KLK7 XIAP FMC1 ACOT8 CYP21A2 WFDC13 HTRA2 RAB4B NLRP12 TRIM54 BRCA2 MBOAT1 TUBG2 TRO AP2A1 ATP2A1
Column: 1471-2105-7-18-S4.xls-hNATs_networks-anti_gene_symbol; 1471-2105-7-18-S4.xls-hNATs_networks-anti_gene_symbol_1
Caption: Additional File 4Table3_hNATs with potential to form networks  Click here for file

Genes (6): TRMT5 RGSL1 SLC13A1 POFUT1 ING2 KLRD1
Column: 1471-2105-7-18-S4.xls-hNAT_pairs_in_fig1-sense_gene_symbol
Caption: Additional File 4Table3_hNATs with potential to form networks  Click here for file

Genes (84): SLC39A1 DMTF1 NUBP2 FDPS PRG4 PRKCZ ABHD1 SYCP3 POLDIP2 IL12RB2 B3GAT2 CCDC68 BIN3 GABPA SLC13A1 DCBLD1 DXO GBA2 RPN2 CCNE2 ERAP1 SUMF2 MFAP4 BBOF1 AK3 LRIG1 TIMM9 POLR3K SNX25 NPR2 FANCD2 TAF11 SARM1 COG1 CDC42SE1 ATF5 EVC SLC25A32 RBM15B IFNGR2 SLC4A1AP NOL3 ZNF165 IL18BP VRK2 ZNF195 DNASE1L1 P2RY11 ACOT8 DNASE1 TMEM54 CENPN CFAP61 P2RX6 DDX31 AASS MEST DNM1L TRNT1 HSD17B1 POLR2B ZNF276 DUS4L COMT DHRS9 MYH11 SQSTM1 HFE ANGPT2 ACIN1 SLC22A3 DEDD NR1D1 CHRNE CDC123 HARS1 RPL10 COPA PRPF40B SPATA9 TGS1 DHFR IRF3 NOP16
Column: 1471-2105-7-18-S5.xls-total-Sense_gene_code
Caption: Additional File 5Table4_Statistic analysis of microarray data of skeletal muscle  Click here for file

Genes (76): ZSCAN12 COG5 TNFAIP1 WDR55 BCL2L12 EIF3G RABL2A MSH3 SLC34A2 NDE1 KIF11 DCDC2 FANCL NCSTN EPN2 GRTP1 SNX21 ALDH6A1 SNX27 TRAP1 GOPC PELI1 TMEM243 THRA FKBP9 MBOAT1 WHR1 CMC2 CCAR2 KIAA0586 NUMA1 NUP62 C14orf119 MINK1 IGFBP7 GTF3C4 CRNKL1 NMNAT1 ST3GAL1 TRIM56 FMNL3 RAB21 PREB SMAP1 HPCA TMOD1 SNN CCL5 NIT1 CRMP1 MROH8 PHKG1 RAB4B MAPK7 OSBPL2 PHB2 YARS2 PLG ATP5PF ZNF333 DNASE1L1 IFNAR1 FANCA TPR SNRNP25 CAST BNIPL PTGDR2 SPDYA NUDT5 COPG2 SLC7A4 CHPT1 SPAG8 TXNRD2 SUPT7L
Column: 1471-2105-7-18-S5.xls-total-Anti_gene_code
Caption: Additional File 5Table4_Statistic analysis of microarray data of skeletal muscle  Click here for file

Genes (41): RPL10 SLC39A1 NR1D1 FDPS P2RX6 EVC SARM1 IRF3 B3GAT2 ZNF276 COPA ABHD1 RPN2 CCNE2 DXO POLR2B AASS DHFR POLR3K DMTF1 IL18BP CDC123 VRK2 PRPF40B DNM1L POLDIP2 NOL3 CHRNE TIMM9 NUBP2 NOP16 ACIN1 ATF5 IFNGR2 LRIG1 DEDD DNASE1L1 MYH11 NPR2 SUMF2 SLC13A1
Column: 1471-2105-7-18-S5.xls-6_repeats-gene_code
Caption: Additional File 5Table4_Statistic analysis of microarray data of skeletal muscle  Click here for file

Genes (30): ERAP1 TMEM54 ANGPT2 COG1 CDC42SE1 CFAP61 SPATA9 ACOT8 DUS4L RBM15B DNASE1 SNX25 TAF11 SQSTM1 AK3 HARS1 GBA2 CCDC68 SYCP3 CENPN DNASE1L1 IFNGR2 SLC4A1AP P2RY11 DCBLD1 TGS1 SLC25A32 PRKCZ DDX31 BBOF1
Column: 1471-2105-7-18-S5.xls-5_repeats-gene_code
Caption: Additional File 5Table4_Statistic analysis of microarray data of skeletal muscle  Click here for file

Genes (10): ZNF165 IL12RB2 AASS COMT DHRS9 SLC13A1 MEST TRNT1 HSD17B1 BIN3
Column: 1471-2105-7-18-S5.xls-4_repeats-gene_code
Caption: Additional File 5Table4_Statistic analysis of microarray data of skeletal muscle  Click here for file

Genes (7): GABPA MFAP4 SLC22A3 ZNF195 HFE FANCD2 PRG4
Column: 1471-2105-7-18-S5.xls-3_repeats-gene_code
Caption: Additional File 5Table4_Statistic analysis of microarray data of skeletal muscle  Click here for file

Genes (210): MMEL1 FBXO2 POLR3K ZNF205 RGSL1 NELFE CASKIN1 COG1 ACIN1 ZNF165 ING2 ICA1L ARG2 AK3 NR1D1 ASB16 HSD17B1 PGPEP1 B3GAT2 SLC2A14 APIP ATP2A1 AP2A1 IFNGR2 RPP38 COPA ANGPT2 ZNF276 TIMM9 POLDIP2 UBE2K LIN7B SLC67A1 ACAT2 IDI2 SNX25 TRIM54 DNAH11 TRNT1 AFAP1 SLC25A32 ANAPC1 TMC6 COL9A3 TOR2A BCR SPATA3 NUBP2 PRPF40B ZFYVE19 FMO1 TMEM259 NNT RPE BIN3 MRPL36 STAM2 SMAD1 MCM3AP COMMD5 OPHN1 STAU1 RBM15 POLR2B CCDC68 TAF6L P2RX6 MLST8 TAF11 FANCD2 KLF3 SLC4A1AP SYCP3 XRCC3 GOLGA4 MUTYH RETNLB CFAP61 POFUT1 SLC39A1 DHFR PSKH1 SARS2 SERINC5 TESK1 MBNL2 MT-ND2 VRK2 TP53AIP1 CRIPTO CDC42SE1 GCC2 COX11 SLC22A3 ITGA7 LRIG1 COMT ENTPD8 AASS COX10 PRKCZ SDCCAG8 ASB14 AGPAT1 SPATA9 RAD9A CFL1 MTMR9 C11orf21 ZNHIT3 FDPS P2RY11 VIP AP4M1 NOP16 KCNMB3 DNASE1 DMTF1 NEB ATF5 GABPA WFDC13 NECTIN4 LENG1 BBOF1 DNM1L BCCIP ERCC1 UBE2J2 NBPF14 PMPCB CDC123 GNL2 TK2 BRF2 ACOT11 TSTD2 RPL10 SSB HS6ST1 SPA17 RAB3B SARM1 ZACN FCRL1 CYP7A1 KDELR2 TIMM13 IL12RB2 ADCY3 SLC30A4 ZNF195 METTL3 RPL41 RBM8A PKD2L2 GJD4 KHK MATN3 NOX5 TRMT5 MRPS7 CLBA1 SLC13A1 SUMF2 CIDEB EVC B4GALNT1 DHRS9 STAB1 NOL3 GTF3A PRG4 GNG3 ICA1 IDI1 GBA2 ANGPTL6 PHYHIPL RPN2 PLGLB1 RAF1 N4BP2L1 ZNF3 HABP2 GRIK1 RBM15B TGS1 RAB22A IDUA MRPS18C FAM13C DCBLD1 CENPN DNASE1L1 TMEM54 MYL5 WFDC10B CABP7 PKMYT1 FAM161B PPT2 SERHL2 ASMTL SQSTM1 C22orf23 DEDD HARS1 SLC2A13 HFE
Column: 1471-2105-7-18-S3.xls-Table2B-sense_gene_symbol
Caption: Additional File 3Table2B_hNATs with splice variants of genes  Click here for file

Genes (188): CD72 ATP2A1 DNASE1L1 CGREF1 ADGRA2 GLOD4 DMC1 BSCL2 TOX4 SLF2 NDUFAF7 MCM7 MKRN2 TMOD1 WFDC10B SKIC2 KIAA1210 DDIT3 ZNF333 TRAF7 MT-ND1 NCSTN AFAP1 MAU2 TOE1 FANCA EIF3J NYAP2 PHB2 NR1I3 ORC6 MTIF3 SNRNP25 HAS3 EREG PPIL2 PPID DIS3 DHX32 DNALI1 FAM234B SLC34A2 SNAPC1 F2RL3 RABL2A ZNF7 MRPS12 CYP51A1 ZSCAN21 XRCC2 TPCN2 CLDN19 TRIM52 SLC5A2 CMC2 AP2A1 PPT2 LRRC59 PTGDR2 MRPS18C DDX28 POLR1G STAU1 TXNRD2 BNIPL RAB11FIP4 HAVCR2 TCFL5 TSPAN32 GRM6 LCTL GBP5 CD68 TMC8 RAB4B ALDH6A1 SUPT7L DCDC2 LRRC17 AKT3 CCL5 BCR CTRL NUDT5 FMNL3 SLC26A1 HPCA GRTP1 CREB3 TNFAIP1 PTK6 WFDC13 CEP104 THRA GSDMA MSH3 MIF4GD IGFBP7 MCFD2 GALNT4 NMNAT1 PHKG1 KIAA0586 TRAPPC2 KIF11 SLC7A6 CRMP1 PPP1CA APPL1 CHERP WDR55 FERMT3 HUNK FKBP9 FAM13B CHPT1 MROH8 TPR CPT2 GRIN3B CCAR2 CRNKL1 SPDYA METTL5 SLC7A4 KLC1 KLRD1 RAB21 SNN NUAK2 TMEM243 ZNF80 IL4I1 AGPAT1 RFPL3 ZSCAN12 THEM4 COQ6 MICALL1 IFNAR1 CNOT3 VTI1B FANCL NT5C SIAE ZNF160 LCORL LYRM4 RAB5A AK3 C14orf119 CYP21A2 XIAP TOM1L1 E2F2 EPN2 EXOC7 GOPC SLC35E3 MCM3AP YARS2 LRRC2 PLG RABL2B C1QTNF1 TRAP1 EIF3G DNAJC2 NDUFA1 DPH5 NLRP12 FMC1 STAG3 INIP PKMYT1 NRAP ATP5PF APC2 GCC2 TCP1 PELI1 TRIM56 MBNL2 SMAP1 LTB4R2 CXCR4 NIT1 MBOAT1
Column: 1471-2105-7-18-S3.xls-Table2B-anti_gene_symbol
Caption: Additional File 3Table2B_hNATs with splice variants of genes  Click here for file

Genes (256): METTL3 DNASE1L1 RAB22A SPATA3 FMO1 DHPS APIP ACAT2 SLC30A4 MTMR9 RBM15 TRMT5 TSTD2 ZACN BCCIP IDI2 RNF39 ZNF276 SARM1 SPA17 BCR TESK1 GABPA PDGFA VRK2 TIMM9 RBM15B DNM1L LIN7B CCNE2 LRIG1 TRO CABP7 COMT PKMYT1 WFDC13 ATF5 FAM161B P2RX6 COL9A3 DNAH11 AP2A1 CFAP61 SPATA9 MMEL1 IFNGR2 ICA1L ERAP1 TMEM259 IDI1 GCC2 CHEK2 RPN2 BIN3 SNX21 SERHL2 OPHN1 RPL10 GNL2 ASB6 SLC13A1 ANAPC1 MRPS7 RAB3B WDR55 DHFR CTSA VIP IL12RB2 PRKCZ COPA AGPAT1 RGSL1 NELFE XRCC3 NUBP2 HSD17B1 TP53AIP1 ENTPD8 CLBA1 HFE CYP7A1 EVC IRF3 TK2 SLC2A13 ACOT11 ASB14 COX10 TRIM54 DKK3 GBA2 SNX25 ZNF195 KDELR2 ACIN1 DDX31 DMTF1 ZNF205 RPP38 UBE2K TGS1 DHRS9 SYVN1 DXO KLF3 MFAP4 NBPF14 SLC67A1 COX11 STAM2 POLR2B ANGPT2 SLC25A32 ZNHIT3 HTRA2 DEDD SLC4A1AP TAF11 ADCY3 SMAD1 DCBLD1 SLC39A1 SYCP3 UCN RFXANK POFUT1 LENG1 FANCD2 GJD4 NNT MRPS18C HNRNPH3 NOP16 CRIPTO KHK PLGLB1 TMEM54 SSB NOX5 MLST8 ING2 TIMM13 MATN3 ANGPTL6 MCM3AP MT-ND2 RHOBTB2 SARS2 ZFYVE19 COG1 PPP1R11 RBM8A AASS PPT2 SDCCAG8 CDC123 MYH11 GNG3 WHR1 TMC6 C22orf23 PRPF40B FGF2 ASMTL IL18BP HARS1 HS6ST1 WFDC10B SQSTM1 FAM13C UBE2J2 C11orf21 GRIK1 HABP2 MYL5 POLR3K NECTIN4 CYP21A2 CAMK1 CFL1 AP4M1 PKD2L2 PMPCB AUP1 CASKIN1 TAF6L FDPS COMMD5 FBXO2 AFAP1 GTF3A NME7 TUBG2 DUS4L PSKH1 N4BP2L1 B4GALNT1 ICA1 RETNLB ABHD1 ARG2 NR1D1 PHYHIPL GOLGA4 STAU1 SERINC5 ITGA7 IDUA BRF2 RAD9A CENPN KCNMB3 ASB16 ERCC1 FCRL1 ZNF165 CIDEB LOXL3 TOR2A TRNT1 CDC42SE1 SUMF2 MLX CCDC68 NEB NPR2 CHRNE RAF1 RAB5IF AK3 MRPL36 NOL3 MRPL43 SLC22A3 P2RY11 STAB1 RPE ATP2A1 MBNL2 SLC2A14 B3GAT2 WDR6 ACOT8 MAPKAPK5 BBOF1 MUTYH PGPEP1 KLRD1 DNASE1 RPL41 MEST PRG4 PCBP4 POLDIP2 ZNF3
Column: 1471-2105-7-18-S1.xls-hNats_list-sense_gene_symbol
Caption: Additional File 1Table1_All hNATs identified in this study  Click here for file

Genes (242): CAST BCL2L12 SNAPC1 TAF6 SLC15A3 TCP1 DHX32 KIAA0586 MKRN2 C14orf119 TUBG2 CD68 RAB4B ATP2A1 SKIC2 TXNRD2 MIF4GD KIAA1210 PKMYT1 ST3GAL1 NR1I3 LCTL SNRNP25 NUDT6 INIP AKT3 APC2 EIF3G AGPAT1 MINK1 CREB1 ZNF80 NTMT1 POLR1G DCDC2 AQP6 TMEM243 NR2C2AP HSCB SLC35E3 RUFY2 RABL2A METTL5 DALRD3 ZNF7 CRMP1 ZSCAN21 WFDC10B SLA2 NCSTN DPH5 TPR MICALL1 WDR55 FMNL3 GSDMA MRPS18C SLC34A2 FANCA GLOD4 SPAG8 DNASE1L1 DDX28 TNFRSF10B TNFAIP1 XIAP TOM1L1 GOPC DIS3 XRCC2 DXO EIF3J SNN STAG3 RAB11FIP4 CCAR2 SLC26A1 EPN2 ZNF160 PPP1R11 DNALI1 TSPAN32 CCL5 MRPS12 GALNT4 VTI1B GBP5 ALDH6A1 C1QTNF1 E2F2 FERMT3 CHPT1 KIF11 ACOT8 APPL1 CXCR4 PHKG1 BNIPL GCC2 TMOD1 ZSCAN12 FAM13B BRCA2 PELI1 PREB TRIM56 ATP1B1 MCFD2 HPCA PSMC3IP TNXB RNF39 PPID NDUFA1 GPR62 TPCN2 COQ6 ZNF333 RAB5A RHD HPS5 LRRC17 DNAJC2 EREG DMC1 TMC8 PLG TOE1 TRAP1 CPT2 SLF2 NIT1 COPG2 MAU2 KLK7 CHERP CGREF1 STAU1 NUAK2 MT-ND1 F2RL3 FKBP9 SPDYA MAPK7 NYAP2 LRRC2 PHB2 OSBPL2 SMAP1 PPIL2 AP2A1 WHR1 NUDT5 FANCL MROH8 NUMA1 BSCL2 GTF3C4 SNX21 ORC6 NDE1 NMNAT1 TRO SLC5A2 TRAF7 IL4I1 WFDC13 AFAP1 YARS2 LRRC59 FAM234B GRTP1 TCFL5 PPP1CA RFPL3 KLRD1 CEP104 OGG1 CLDN19 RAB21 HTRA2 SNX27 EXOC7 AUP1 SLC7A4 NUP62 CYP21A2 IGFBP7 P2RX7 CRNKL1 APOL1 MBOAT1 KLC1 CYP51A1 PPT2 PTGDR2 TRIM52 CMC2 HAS3 ADGRA2 GRM6 CD72 FMC1 ATP5PF THRA HAVCR2 HUNK NLRP12 IFNAR1 TMPRSS3 BCR AK3 MRPL49 SLC7A6 NDUFAF7 COG5 SIAE LYRM4 RHCE TRAPPC2 MCM3AP PLTP CREB3 CNOT3 PTK6 LCORL NT5C MTIF3 GRIN3B THEM4 SUPT7L RABL2B SEMA4G CTRL TRIM54 DDIT3 LTB4R2 NRAP MCM7 TOX4 MBNL2 MSH3
Column: 1471-2105-7-18-S1.xls-hNats_list-anti_gene_symbol
Caption: Additional File 1Table1_All hNATs identified in this study  Click here for file

Genes (51): RFXANK MAPKAPK5 PDGFA HNRNPH3 SNX21 FGF2 CYP21A2 RHOBTB2 CHEK2 DKK3 MLX UCN MBNL2 HFE IRF3 DHPS HTRA2 WHR1 TRO SYVN1 TUBG2 MEST WDR6 PPP1R11 CAMK1 ACOT8 NME7 MRPL43 DDX31 KLRD1 MFAP4 AUP1 MYH11 AASS DXO IL18BP CHRNE CCNE2 RNF39 AP4M1 CTSA ATF5 ERAP1 DUS4L ASB6 ABHD1 RAB5IF PCBP4 NPR2 POFUT1 LOXL3
Column: 1471-2105-7-18-S2.xls-all-sense_gene_symbol
Caption: Additional File 2Table2A_hNATs with splice variants of genes  Click here for file

Genes (55): COPG2 NUMA1 DXO TNXB MINK1 MAPK7 TRO TRIM54 NTMT1 ATP1B1 HSCB HPS5 RHCE WHR1 RHD TNFRSF10B CAST OSBPL2 SNX27 BRCA2 NDE1 NUP62 MBNL2 TUBG2 MRPL49 P2RX7 OGG1 TMPRSS3 ACOT8 KLK7 AUP1 PREB SEMA4G PPP1R11 NR2C2AP GTF3C4 HTRA2 SLC15A3 PLTP COG5 DALRD3 TAF6 SNX21 GPR62 APOL1 AQP6 ST3GAL1 NUDT6 RNF39 CREB1 PSMC3IP BCL2L12 SLA2 RUFY2 SPAG8
Column: 1471-2105-7-18-S2.xls-all-anti_gene_symbol
Caption: Additional File 2Table2A_hNATs with splice variants of genes  Click here for file

Genes (38): TRO IL18BP PDGFA HTRA2 HNRNPH3 HFE DDX31 WHR1 CTSA MAPKAPK5 DUS4L POFUT1 CCNE2 RAB5IF CHEK2 ERAP1 TUBG2 ATF5 RHOBTB2 RFXANK IRF3 KLRD1 FGF2 SYVN1 DKK3 DHPS ABHD1 ASB6 MEST UCN DXO ACOT8 CYP21A2 SNX21 CHRNE MFAP4 AASS MYH11
Column: 1471-2105-7-18-S2.xls-same-length-sense_gene_symbol
Caption: Additional File 2Table2A_hNATs with splice variants of genes  Click here for file

Genes (43): RHD KLK7 HSCB TUBG2 SNX27 TNXB NUDT6 APOL1 TRIM54 RUFY2 NUP62 P2RX7 COPG2 MINK1 DXO PREB BRCA2 CAST NUMA1 PLTP COG5 MRPL49 NTMT1 CREB1 WHR1 TRO GTF3C4 ACOT8 OSBPL2 SLC15A3 AQP6 TNFRSF10B NDE1 HPS5 SLA2 SNX21 MAPK7 TMPRSS3 RHCE NR2C2AP ST3GAL1 BCL2L12 AUP1
Column: 1471-2105-7-18-S2.xls-same-length-anti_gene_symbol
Caption: Additional File 2Table2A_hNATs with splice variants of genes  Click here for file

Genes (13): MBNL2 LOXL3 AP4M1 PPP1R11 WDR6 NPR2 CAMK1 MRPL43 AUP1 MLX RNF39 PCBP4 NME7
Column: 1471-2105-7-18-S2.xls-different-length-sense_gene_symbol
Caption: Additional File 2Table2A_hNATs with splice variants of genes  Click here for file

Genes (12): OGG1 PSMC3IP SEMA4G GPR62 SPAG8 PPP1R11 DALRD3 HTRA2 TAF6 RNF39 ATP1B1 MBNL2
Column: 1471-2105-7-18-S2.xls-different-length-anti_gene_symbol
Caption: Additional File 2Table2A_hNATs with splice variants of genes  Click here for file

Paper: PMC1369008
